Source: Rummagene, which extracts columns of genes from supplementary tables. Genes are given as human symbols even where the study used another organism, and not in the table's order.

Genes (34): ALDH2, ALPL, ASIC1, ATF4, CTSF, CTSV, CYP3A4, CYP3A43, CYP3A5, CYP4B1, DHRS11, DSCAM, EEF2, ENY2, EPHX1, FADS1, GSTT1, GSTT2B, HMOX2, HPGD, IFI30, IPO5, LSAMP, MIMS2, PARD3, PHYHD1, PRDX1, RPS28, SLC16A12, TBXAS1, TENM3, TFPI2, TMSB4X, UGT2B10
Column: 41598_2022_17118_MOESM2_ESM.xlsx-Table_S5-Unnamed_1
Caption: in all samples, with detectable levels of nine identified phenylethylamine alkaloids (Fig. 2A; Figure **S1**)  Supplementary Information 2

Genes (36): ACBD7, ACTB, ALDOA, ALPG, APOB, ATP2A1, ATP5MC2, CKM, COX5A, COX8A, CTSO, CYP4F11, DBI, DSCAM, ENO1, EPPIN-WFDC6, ERMP1, GNMT, LDHA, ME1, MYH1, MYH7, MYL4, NFAT5, PCK1, PCK2, PEBP1, PLPBP, RIDA, SCD, SPINT2, TAGLN2, TFPI2, TNNI2, TPM1, TPM3
Column: 41598_2022_17118_MOESM2_ESM.xlsx-Table_S5-Unnamed_5
Caption: in all samples, with detectable levels of nine identified phenylethylamine alkaloids (Fig. 2A; Figure **S1**)  Supplementary Information 2

Genes (68): ACBD7, ACTB, ALDH2, ALDOA, ALPG, ALPL, APOB, ASIC1, ATF4, ATP2A1, ATP5MC2, CKM, COX5A, COX8A, CTSF, CTSO, CTSV, CYP3A4, CYP3A43, CYP3A5, CYP4B1, CYP4F11, DBI, DHRS11, DSCAM, EEF2, ENO1, ENY2, EPHX1, EPPIN-WFDC6, ERMP1, FADS1, GNMT, GSTT1, GSTT2B, HMOX2, HPGD, IFI30, IPO5, LDHA, LSAMP, ME1, MIMS2, MYH1, MYH7, MYL4, NFAT5, PARD3, PCK1, PCK2, PEBP1, PHYHD1, PLPBP, PRDX1, RIDA, RPS28, SCD, SLC16A12, SPINT2, TAGLN2, TBXAS1, TENM3, TFPI2, TMSB4X, TNNI2, TPM1, TPM3, UGT2B10
Column: 41598_2022_17118_MOESM2_ESM.xlsx-Table_S10a-Table_S10a_Summary_statistics_at_the_gene-level_to_combine_scores_at_the_SNP-level_using_the_mean_values; 41598_2022_17118_MOESM2_ESM.xlsx-Table_S10b-Table_S10_Summary_statistics_at_the_gene-level_to_combine_scores_at_the_SNP-level_using_the_median_values
Caption: in all samples, with detectable levels of nine identified phenylethylamine alkaloids (Fig. 2A; Figure **S1**)  Supplementary Information 2

Genes (68): ACBD7, ACTB, ALDH2, ALDOA, ALPG, ALPL, APOB, ASIC1, ATF4, ATP2A1, ATP5MC2, CKM, COX5A, COX8A, CTSF, CTSO, CTSV, CYP3A4, CYP3A43, CYP3A5, CYP4B1, CYP4F11, DBI, DHRS11, DSCAM, EEF2, ENO1, ENY2, EPHX1, EPPIN-WFDC6, ERMP1, FADS1, GNMT, GSTT2B, GSTT4, HMOX2, HPGD, IFI30, IPO5, LDHA, LSAMP, ME1, MIMS2, MYH1, MYH7, MYL4, NFAT5, PARD3, PCK1, PCK2, PEBP1, PHYHD1, PLPBP, PRDX1, RIDA, RPS28, SCD, SLC16A12, SPINT2, TAGLN2, TBXAS1, TENM3, TFPI2, TMSB4X, TNNI2, TPM1, TPM3, UGT2B10
Column: 41598_2022_17118_MOESM2_ESM.xlsx-Table_S10a-Unnamed_1; 41598_2022_17118_MOESM2_ESM.xlsx-Table_S10b-Unnamed_1
Caption: in all samples, with detectable levels of nine identified phenylethylamine alkaloids (Fig. 2A; Figure **S1**)  Supplementary Information 2

Paper: PMC9343604
